Paper: PMC12486396
Gene lists read by software from the paper's tables and supplementary files (Rummagene). Names were converted to human gene symbols, whatever the organism studied; row order is not kept.

Column: thnov15p9729s1.pdf-2-Abbreviations
Genes (34): HADHA, HMGB1, HADHB, ACADVL, COL1A1, ECE1, FGB, SLC25A11, COL3A1, F2, S100A9, HSPA1A, CPT2, ICAM1, SERPINC1, FGA, TNFAIP2, SERPINA1, MMP3, IDH2, PKM, IL1RN, SLC27A1, GPI, MYH9, PDHA1, PFKL, TGFBI, VCAM1, THY1, PDGFRA, HRG, COL15A1, TGFB1I1

Column: thnov15p9729s1.pdf-2-Abbreviations_1
Genes (34): ITGA5, ALB, ITGB3, APOB, MDH2, IL6, C9, VWF, ITGAV, CS, IL15, KNG1, ITGB2, ENG, APOA1, CRP, APOE, IL13, IL10, FN1, FGG, IL12A, PRG4, HK1, IL22, ENO1, PGM1, IL18, PROCR, VIM, PRDX1, C3, THBS4, FH
